Gene lists read by software from the paper's tables and supplementary files (Rummagene). Names were converted to human gene symbols, whatever the organism studied; row order is not kept.

Genes (474): EPHB3 NDUFAF4 THBS2 METTL1 UNC45B TCEAL1 LIN28B CLCN6 DLGAP5 ASF1A COQ7 BUB3 SF3B3 DES CEBPB SEH1L LUC7L2 CEL PARP1 HDGFL3 NASP SIPA1L2 PEX13 SLC1A4 LIMD1 LBR CNTRL NNMT DCBLD1 GPATCH2 TRPC1 CHMP1B MCM10 MAGED2 MAMDC2 LIN7A HEATR1 POMP SLITRK3 TRNAU1AP BRAF ARL5B SAE1 MR1 TUBB4A TSEN34 ZNF501 PTPN2 POLR2G TRNT1 COA6 COPA TAF9B TIMM23B OIT3 TBCE TP53RK HRK SYCE3 PA2G4 ALYREF C19orf47 FANCM FXR1 SPDEF MSANTD4 FKBP14 WRN FBXW8 QSER1 UBE3D USP45 YWHAE PAPPA MMGT1 PLBD1 GATC EIF4A1 CDKN1A CCP110 SUMO1 E2F3 PRMT9 HBA1 CHRNA4 ZNF391 GTSE1 ZFYVE16 SESN3 CRISPLD2 EIF3M RGS2 RPS6KA2 TMEM126A KLHL9 CCDC138 EIF3A LIN9 HMMR PCGF3 MAP3K7 TRIAP1 TMEM169 MGST1 CITED1 TERF1 RAB6A TFCP2 LIF IRS2 CUL5 TAF1B ILF3 GFPT2 ULBP3 OGFOD1 SDK1 SKAP2 CYBB UBP1 CAVIN1 SLC37A3 FKBP11 MAL2 RTN1 MYCBP METTL6 POLR1D ADH4 RAB12 APH1B VSNL1 ARG2 NDUFAF7 RMND1 AZIN1 PHC2 SLC71A1 CUL4A CLEC18C MPPED2 DHX40 CYB5R4 CHST15 RAB3IL1 CSTB RPL36AL NUDT4B DBF4 ASAH2B NOP58 MYL4 CFAP20 SRSF1 CIP2A HDAC2 CCDC157 TIMM50 UST TPP2 HOMER2 FSD1 PAX5 TFDP1 STK26 NFIL3 DOK7 RPS12 C11orf96 THSD7B SLC4A7 HSP90AB1 ALG10B BCL2L14 EIF3J PPID EHF ANAPC5 NKAIN1 FBXO5 LRR1 HIF1A YIPF1 CDC14A YPEL1 TCEA1 GEMIN2 NDUFA5 GASK1B SAMD15 BRCC3 PCGF6 TCEANC2 SLC25A14 SLC19A2 CDC6 LOC102723451 REG1A SPTBN5 DGKG MAT2A MRPS34 PCNA ADM2 SLC35F2 CSE1L MCM2 SFT2D1 CCDC32 GRIP1 CELSR1 KCNC4 STXBP1 CFAP298-TCP10L COPS2 EMC2 SNRPB NUP133 GCNT3 NOX1 NCAPH RFX5 TMX1 ATP6V1D ZNF512 MTMR2 RAPGEF6 URB1 KDM6A TIMM17A IMPDH2 CPS1 UBE2D4 KYNU TRIM24 KIF11 EML1 FAIM RPP14 RRP15 ATAD2 ABHD3 ENTREP2 AMD1 PNLIPRP1 MYL3 PANX1 TNRC6C IL20RA COG6 CCT7 UCHL3 CLPTM1L SLC25A22 BFAR CDK2 ZNF689 GPHRA FUNDC1 SNRPE DTL PABPC1 ATRIP RABGAP1L KLHL26 FASTKD5 TNFAIP8 MAP2K4 MELK FAM53A OTUB2 UBLCP1 CPN1 ZNF556 LSM5 HHEX SLC16A8 FAM13B MMP17 SLC38A1 ETV5 ACTR6 TNNI3 SLFN5 MECOM THOC5 ITM2A CCDC14 SPNS3 PPIF TOP1 TRIM4 NXPE3 GATA5 BZW2 XBP1 LANCL2 GNG10 AGR3 PGBD2 EML5 AP4S1 SULT1C2 ASPG ITGA1 TULP1 TBC1D12 MTF2 CENPP ZNF286A RCBTB1 PLPPR3 NCAM1 GBX2 RAI14 CCT2 ZCCHC18 NCAPG PPIH PCDHGA10 FEN1 POLD3 MYCBP2 SHBG FIRRM ZNF695 USP33 PHTF2 CTH ZFHX4 CAMK1 TICRR BMS1 HAPLN3 CD38 NPM3 MRC2 DUX4 PCLO MAPK7 BMP6 CSRP2 DDX18 SYCE1L SLC25A32 CORO1A FKBPL EPC1 DCUN1D5 METTL25 MTCL2 PTBP2 QTRT2 STARD7 AGPS HCFC2 SHPRH VIM ARFIP1 YIPF5 TMEM237 PLSCR1 TMC8 PRDM1 TPST1 MRPS2 PRMT5 NUP153 PRDM11 CDC25A AMMECR1 ERH EIF1B STAM FBXO9 CR1L TRPM2 ULBP2 USP5 MYADM RARB AAGAB SEC23IP BACH2 HNRNPM RPLP1 MACROD2 MICU2 ARMCX5 LCP1 ICE2 MATN1 GLMN SLC7A5 FAM149B1 UTP3 VPS50 MZT1 DCAF16 AZGP1 FAM217A ZMAT2 IPO7 STX6 OGT CEP120 TAF15 ZW10 PIK3R5 PRPSAP2 PRKCB ZNF45 CDH23 EIF2D AQR PLAA SNX6 RCC2 TMEM64 ARF6 ASNSD1 SRSF5 DLG3 TRIM67 DTNB RASSF10 MTSS1 PPM1K STX7 HARS1 LYSMD2 MISO1 SEPTIN2 CDC27 ZNF709 CBX3 PRKAA1 GINS4 ZFAND6 ABHD14A MRPL32 EXO1 CCNG2 HECTD2 PLIN4 NUCLEOLIN MTERF1 RBM12B TAF1D SRP19 DMKN USP28 CD3E TBCB FAM111A SENP6 IL12A NAA25 GRK1 FANCB ERI2 YWHAQ CLSPN GNL3 KDM4A RMP64 AKR1A1 DCAF13 NPPA THAP12 CYRIB H3-3A PIBF1 DUS4L-BCAP29
Column: 41419_2024_6690_MOESM6_ESM.xlsx-Down_0_5-T3_FOLFIRI_x_CTL_NT_Unique; 41419_2024_6690_MOESM8_ESM.xlsx-Down-T3_FOLFIRI_x_CTL_NT

Genes (583): RHOT2 WFDC1 FAM120C SERPINH1 C1QTNF8 IFNGR1 ZNF816 DDX49 TAS2R31 ENO3 COMP TP53INP2 SMIM29 MYPN TSPAN14 PYGO1 NLRC5 PLAAT3 TMEM40 FURIN WDR97 NAT9 FSTL5 PRG4 OSCAR NOXRED1 OMG MRGBP RTP4 TOE1 MAP7D1 CSF2RA SLC7A14 CHMP5 TTLL7 LENG1 NOSIP THEMIS2 PON1 PARD6A FAM186A TONSL KIF3C MAPKBP1 FAM131B CATSPERH SLC60A1 ZIC3 SAMD4A CASP14 CYP21A2 BCL2L1 CDC42BPG MED15 MST1R GSDME OR1D2 SH2B1 STEAP2 SELENON CAPRIN2 CDC20B SIGLEC8 LUC7L TRIM25 LDB1 ZNF579 RAD52 S100A3 PNPLA6 CLPTM1 REG4 WFDC10A ZNF544 UPK3BL2 NKD1 HLA-DMA SYTL4 CDKL5 MYO15B TSACC BTG4 IZUMO2 PROCR LIMK2 GPR108 ST14 IDI2 AKAP19 FSD2 SACK1E ADGRF3 TANGO2 TSSK6 SFXN5 ANXA8L1 CNFN KDM5C MAP3K3 PANK4 UBA7 SIDT2 PCNX1 PKD2L2 ARHGEF19 OR6B1 TBC1D3I DNAJC15 PSORS1C1 CCND2 USP20 PLCB4 RGS19 DCLK1 MEIS3 SLC5A5 MCF2 FGB ALDH3A1 APLP1 BORCS5 CABP1 NFKBIA ALDH1A2 TMEM127 PIGT ANKUB1 NAGK SYCE1 UNC5CL FRY CLIP2 R3HDML DNASE1L2 SPATA17 DDX19B RIGI GABPB2 EPS8L2 FREY1 OR10G3 CTNNB1 GMIP CC2D1B DOCK6 GIP NPIPA9 EHBP1L1 B3GNT9 DAB2 CTDP1 PLAAT2 OXCT2 LBX1 PIGG LAMA2 CCDC102A PIK3IP1 CYP4A22 ZNF623 KCNMB3 INPP5J CAPN8 C1orf35 GRIN2D MAPKAPK2 GDF15 ABCC5 CALHM4 TMC4 MAB21L3 RTBDN C9orf50 ODAD1 TNFRSF25 EIF4EBP3 SGSM3 BCL9L RAMP1 GPX2 CCHCR1 ABHD2 UBE2Z ESR2 KCNH7 CEACAM16 SLC45A2 ZNF114 INTS5 SLC12A4 NCF4 COQ8A GAS2L1 BTN1A1 TRIM74 AMY2B NPIPA2 NUMA1 BCL6B OPN3 TNFAIP1 NMBR CCDC89 MROH6 QRFPR CHRNA10 LCN6 ARSF NECTIN1 TSHZ2 AMBRA1 SYNJ2 NCDN PGAM2 ZSCAN2 PPM1N APOL1 TRMT10B FBXW12 TSPOAP1 LETM2 FGF9 H4C12 LAMB2 STAT5A BTN3A3 RBM5 CFAP92 AQP3 ADGB CFAP74 MED25 ITIH6 MRTFA ELMOD3 CENPT INHA TUT1 NPY4R GORASP1 CTSL TATDN2 CDIPT TMEM42 S100A4 CLCF1 PHLDB3 MLXIP FFAR4 MAP3K6 CXCL3 PALM3 STMN4 PSG8 C1R VWA3A LPIN2 EHBP1 DDX60 UBR4 CD226 OTOG H4C4 ATP5MF-PTCD1 TSEN54 SMARCD3 NUTM2A EVA1B CAPS TECTB GREM1 ANKRD23 LRCH4 RHOBTB2 SPDYE21 C8G ASPHD1 GTPBP2 ZNRF3 KCTD4 SMPD2 IGFBP7 H2AC6 NFE2 LY6G6D HSPB2 ATAD3B NAA60 DOK4 NAALAD2 SERPINB8 MYH11 ADGRE5 GIGYF1 CYP19A1 CDC42EP1 TBC1D3F NMI NR1H2 GGA1 CLNK TRIM29 MACF1 EMC7 LRRC47 SLC29A3 PROC INTS4 HOOK3 TMPRSS11E SCAMP3 HDAC10 SLC9B1 GUK1 ITGAD PTCRA PELI3 NMNAT3 RHO CLUH FBXO44 SCAF1 VRK3 CCDC12 HMCN1 TTLL13 CA3 COL4A3 FBLIM1 ZYX SMIM35 DDRGK1 CST4 TMEM17 CHST4 FHIP2B MLLT6 CDSN FDX2 C3 EMILIN3 COL4A2 USP6 GUCA1A ERN1 PLEKHG5 MUTYH ZSCAN9 MPPE1 ACSM2B EXOC3 MATN4 IL15 VMO1 CIC CLDN16 FAM81B MKRN2OS CEMP1 WDR38 SAMD11 SNPH ABTB1 TENM2 EPS8L3 RETREG3 DDX27 POTEI ACSM1 PCDHGA2 ASCL2 DROSHA SPINT1 NOTCH2NLR PLK3 ESS2 HPS1 TMPRSS5 ZNF23 SIGLEC6 ANKRD49 PHRF1 CNOT3 APBA3 CSF1 PCYT1B RAB15 SLC22A11 RIMBP3 SBF1 PLEKHA6 TM4SF4 TTC39C CLEC17A ZG16B NCKAP5L PPL PIK3R1 WWC1 ARMS2 SCARA5 PHF8 GRIN2C DRC1 USP19 ADCY4 FLOT1 RBFOX1 TAS2R19 TIAM2 AREG SLC6A20 FOXN1 TAPBPL WASHC1 PZP NRSN1 CMTR1 DNAAF8 EHD2 TMEM208 SLC37A1 MYOM1 SLC35D4 SEPTIN12 TBC1D4 ULK3 STRA6 ATL3 GALNT6 ARSL GPR151 CHRM4 GRM3 ADRA1D PLET1 CLCA4 ACTRT3 KLRK1 H2BC18 SLC25A35 TTI2 PHF21A DGKD OR8G1 ADA2 PIGR LTB4R2 PARD6G MYO1F MED24 CDH7 FOXD4L5 CDK10 LAMC1 TUSC2 FBXW5 ATP6V1B1 MRNIP IGFL4 DACT2 SLC48A1 LGALS9 TRANK1 ANAPC2 PRAF2 CUL9 STAR DENND4B MICAL3 PID1 TBCEL-TECTA SGPP2 OR2I1 COL28A1 SYVN1 OFD1 L1CAM OAZ3 CCDC27 SZT2 ABCA10 CDHR4 STXBP2 TMEM240 TRPM6 DNAJB2 TRIML1 DOK7 ZNF763 RIPOR1 GDI1 MMD AGER RPS6KL1 SBNO2 OR3A2 GRAPL NEBL CYP4F8 ATG9A PTPN6 RIPOR2 ZNF671 CSNK1E COL11A2 TCF7 SPDYE9 ARHGEF28 NALCN IFT46 ZDHHC1 LDLRAD4 TXNIP IFI27L1 RNF207 ADAT3 CYP3A7 PKD1 MB TAP1 NOL6 SMPD1 DPH1 FAM180A SLC9C2 SPINK14 ATP10B MMP20 SLC4A9 ASPN TCP11L2 ABCA9 BRSK1 MITF GP5 C17orf107 LANCL3 TBC1D3B PLPP2 SHROOM4 RELL2 ABCB1 RTL10 ZNF789 MFRP ZKSCAN3 SPATA12 RASL10A STAMBPL1 LTBP3 KCTD19 H2AC11 ADRA1A PLD2 NPIPA1 GPR137 NT5DC4 GRN DPEP2NB SPPL2A RBBP8NL ZNF91 PTCD1 DRAP1 COL12A1 SLC25A45 IRF3 SF3A2 PLA2G2A LSR L3MBTL2 CDR2L CLDN4 E2F4 TAL2 TTN LEP CTU1 BRME1 UPK3BL1 MASP1 TRAK1
Column: 41419_2024_6690_MOESM7_ESM.xlsx-UP_0_5-T3_FOLFOX_x_CTL_NT_Unique; 41419_2024_6690_MOESM8_ESM.xlsx-UP-T3_FOLFOX_x_CTL_NT

Genes (542): SPRY4 GOLGA8H ENTREP2 C1GALT1C1L PLXDC2 BLTP3B GPD2 POLR1E LOXL1 SLC30A8 ZKSCAN2 ALPL B3GALNT1 NR2F1 MMS22L ZNF443 HMGB2 CHST9 PALM2AKAP2 ASPA FSIP1 SCN4B CENPW DMAC2 ITGA4 CD38 KLHL32 ZNF573 CPNE5 VPS50 LPIN1 EIF1 ZNF699 STAB2 SALL2 ODF2L DBF4 PFDN2 FICD TRAF1 MIS18A KPNA3 CCDC88A EIF2A FANCM NCAM1 HIVEP3 CFAP210 SRSF1 CORO1A ALCAM MTMR2 EPB41L3 ASNSD1 MLC1 NRXN2 FANCI ZNF711 ZNF695 PHC1 OBI1 PRKAA1 FYB2 BNIP1 RAB8B MED12L IGSF9B EIF4B CCT2 STXBP1 MSN SERPINE1 UGGT1 FKBP1B TMEM158 PARPBP PALD1 PTCH1 PSD3 TMEM132D RRP15 HTR6 COX16 SET TMEM232 IGFBP5 CAPS2 CD109 NRARP ETV5 ARL6 BUB3 CSRP2 CD1D GALNT18 PLAG1 FBXL22 SLC7A5 MTMR1 FJX1 LNPK COL1A2 DNA2 GAL3ST1 CRACDL GLOD4 SDC3 MCOLN3 CFAP20 SLC25A32 TIAM1 CCR10 PDLIM3 PPP3CC DPM1 DUSP2 ADAMTS14 DYRK2 RCAN1 BST2 NKAIN1 TNC PRPS1 TBC1D12 SPTBN4 ZNF501 PHF6 KAT6B ACTR2 OLFM2 THSD4 SLC4A7 EDN3 ANAPC1 COL11A1 POU3F2 VSNL1 SLITRK3 CLBA1 FAR1 INSIG2 CBX3 CD24 MZT1 ACTN3 GLUD2 B4GALNT1 ERC1 PCTP HNRNPA0 RAPGEF4 GAL IPO7 SEPTIN2 CSNK2A2 CHRNA7 MPDZ CLCN6 ADAMTS10 TRIM15 THPO NPPA C2orf76 KIF11 ARMC8 C11orf96 DUOXA1 NTRK2 HYAL1 TNFSF12 MATN3 AMOTL1 RGS2 ALPK3 PCLO CFAP43 TUBB2B THBS2 UBQLN2 SCYL2 KDM3A C11orf97 DOLPP1 EVA1C STARD5 SYNC CORO2B PBRM1 PGAM4 BIRC5 ARHGAP11A RTN1 SLC39A8 ESPNL USP9Y ACTR3 CD300C CLN8 SYN3 RIMOC1 CELF2 APOBEC1 NCAPH RTN4 ZCCHC18 ZNF770 GALNT13 CEP128 NAF1 MEST KIF4A YWHAQ IGF2BP3 SPOCK1 GRIN3B ZNF438 CAVIN3 ICE2 ANLN HOMER2 USP33 FOXA2 DTNB ATOH1 TSPYL5 RHBDL3 OSCP1 CRYAB YBX3 GEMIN4 TNNT3 PRDX1 SCARF2 NCAPG GLIPR2 ADGRL3 OTUD6B SLC8A1 ABHD12B DOCK4 LSM11 ATP9B QKI GTF2IRD2 IRS1 H2AZ2 PCDH19 ENDOU PRPF38B AXL BTBD3 RRM1 ESRRB RPS6KA2 KRTAP5-9 ONECUT2 CHST15 PTPRC HPR BMP6 RANBP17 STMN1 GNPNAT1 CSPG4 CALB2 TK2 RUMY4 ABCA4 OSR1 CDC73 ZW10 ARL4D RBM47 MAPK6 CD47 NTNG1 PLIN5 CACNA1G PREX1 CCDC17 RAD51AP1 ASPHD2 ARL13B SYN2 KBTBD6 CSE1L YES1 SACM1L OXCT1 EGR2 CDC27 PTPRN RHOBTB1 BFAR POLR1D WRN TMEM179 DEPDC1 TMEM267 TCF7L2 KIF18A PTBP2 PIERCE1 PPP1CC SLCO6A1 CR2 TLL2 EGLN3 ACOX1 DNAJC27 N4BP3 C3orf80 OXTR CACNG1 CCNA2 AHNAK2 MYH13 DLG1 IFTAP HMGN1 ZNF77 NRN1 MATN2 OTC A1CF PRKAR2B H2BC15 ZNF496 WNT7B MDH1B UBE2E1 GNAI3 CUL5 ANP32E ZNF423 ITPRIPL1 UPP2 TRO PGBD2 EWSR1 BACE2 SLC38A1 TBC1D32 ZBTB33 CSDE1 FABP5 KCTD3 GJA1 VIM BHLHE41 C1orf54 EHD3 ITM2A SELENOP CFH CAMKMT PIBF1 NOVA1 PITPNC1 BPNT2 BOC PNP TOMM20 CDCA4 ACOT6 FYN CENPS-CORT EPHB3 ZBED1 OSMR DKK4 CSPG5 CEP170 TMPO WNT3 GFRA1 IL40 ZNF891 ADAMTS17 PPP2R3A ALG1L2 FXYD6 SDK1 TOB1 DUOXA2 ERI2 MDM2 PTPRN2 HIF1A GAS2L3 ZNF709 LIN54 DZIP1 CDV3 KIAA1549L CCDC175 ODC1 MAP3K5 MB21D2 FERMT2 RAPH1 PIK3C2A LRR1 FZD8 RAB6A PLAA MAT2A KLHL7 CDCA2 KCNN1 WNT5A SF1 NFE2L3 DRGX SPNS3 TNNI3 CEP85L REG1A NUDT15 USP9X KIAA0825 ADGRB1 ABI3BP PRUNE2 MAGED4B ZNF14 BMS1 SPAG9 RABGAP1L CNTRL BASP1 DENND2A RAB12 GTPBP10 LIN28B VLDLR ZNF577 ILF3 PLAGL1 INHBE DCHS2 FCHO2 CPE EPB41L5 AMD1 LRRC8C HHIP FUT6 TRIB2 PRRX1 LUC7L2 UBE2L6 MMP2 CTNNA3 METTL14 SF3B3 RPP14 OGFOD1 HDAC2 MYCBP FSTL1 POLR1F GCNT3 UBE2V2 RSL24D1 NNMT LIN9 MIMS1 CCNJ TTC38 DNAL1 PEX13 LRRC4B SCARA3 ATOH7 EDIL3 MTMR10 SRFBP1 CDC25A PRIM2 LZTS1 EML5 KDM4A RPL22L1 ZFHX4 MARCHF3 ST3GAL3 CNBP LGALS1 PLA2G4D UBE2E2 DUSP11 YWHAG FAM117A AFAP1 DCAF17 FEN1 E2F8 NTN1 SH3RF3 POFUT3 NIFK TSHZ3 AQR HTRA1 ANOS1 YARS2 BBOX1 PDP1 KIF1A NFIX ATAD2 MYCBP2 SINHCAF CTH HNRNPH2 GLI2 ANXA2 TRIM32 FSTL4 CRISP3 ADH1C GLMN OTUB2 SPRED1 NKTR GNRHR VEZT ZNF22 ALKBH3 CDH11 WSB1 NET1 XKRX ITGAL TNMD NOP58 ALOX12B SHPRH LAMA4 DPF3 FIGNL1
Column: 41419_2024_6690_MOESM7_ESM.xlsx-Down_0_5-T3_FOLFOX_x_CTL_NT_Unique; 41419_2024_6690_MOESM8_ESM.xlsx-Down-T3_FOLFOX_x_CTL_NT

Genes (361): SLC2A3 ADGRF5 LRPAP1 SPARC PPCS ITGAM LDLRAD1 ZNF793 PLCG1 GRIPAP1 OXER1 LRP2 LRRC36 IGIP FRMD8 DSP SLC2A14 SFXN1 OR7G2 GTF3C2 ZNF589 ZNF605 RIPPLY3 APBB1 PLCD4 SHROOM1 ZNG1A COL7A1 JAKMIP2 NR1I3 HCN2 TNNI2 TBL1XR1 CIDEC KCNH6 ABCC2 ACSM2A RAB11B UCKL1 TLE6 WWTR1 PDGFA SCARF1 PATL2 DMRTC2 GRIN2A ABCG2 RNF183 UNC13A RPL10L FAM236B KDM3A ALPG CORIN KLK7 MGAM2 SLC12A6 PDE4D APOL6 ALPI IL4 TMEM94 LRTM3 ANGPTL4 SPDYE16 NXPH1 HLA-C LRP4 TMEM213 EFNA3 TIMD4 PINK1 MUCL1 KIRREL1 BCAM ERF EPSTI1 DENND2B EBF1 CADM1 CALCRL CLEC7A ABTB2 CCDC107 NACAD ARAP1 LRP1 KCNN1 MLX GAL3ST4 SLC52A1 ALPP EEIG1 PKD1L1 EHMT1 PTH2R PLIN2 ABCB9 PITX3 SDF4 POLRMT SERPINA3 GBA2 FGD2 GOLGA6L10 REEP3 CIAO3 SIGIRR DPYS BLNK CST1 UBOX5 CD160 PCDHA9 AGPAT3 HECTD4 EPB42 LGALS9B ATP1B1 AKR1C3 MBOAT4 OLR1 TMEM236 GAD1 CYP17A1 LGALS9C TRPM8 GLB1L3 PABPC4 SRRM4 SPDYE2B ATP1B2 NAGPA GGT5 GDPD4 OR7D4 CCL15 ASB8 TTLL3 RFPL2 GOLGA6L9 CORO6 C2CD2L CREB3L3 RHOH ARHGAP27 TMEM210 DKK4 RAD9B SPATA31G1 LZTR1 ITGA5 C1QL1 TRERF1 TMEM51 CAMK2G CHN1 UNC13D CARD10 KLRC3 ZNF488 PLEKHS1 PAAF1 AOC1 CDHR5 PSTPIP2 HLA-A PRRT2 LRIG3 DUOX1 PTPN23 SLC28A1 SPINK6 ICAM1 ZNF703 TLR4 NR1D1 KRT9 C6orf132 PTK2B ANKRD35 SLC28A2 DYNLT4 DEF6 SYDE1 NEDD9 CLDN7 TMEM116 SRGAP2B APOL4 PPP1R14D MBNL3 PEAR1 MUS81 NOS1AP PIK3AP1 EFNA1 RGS3 GOLGA8N TMEM259 CACNB3 NEURL4 GOLGA6A ARHGAP6 MRC1 NSG2 DNAJC16 CASKIN2 RAB17 ANKRD37 GRIN3A UBQLNL MAP3K19 OTUD1 FGF22 GABRA2 CHRNA7 RHOC CD59 CAVIN4 TGFBI ZNF230 ZNF540 ZNF862 GDPD5 MAN2A2 HSD3B7 BBOX1 ADCY6 THSD7A PDE8B GPR82 POLR2J2 GCOM1 PDE2A CLDN15 TMEM50B DCDC1 PARP15 MYZAP FOXP4 MIIP ZNF610 CNTN5 DGKI FUT5 LTB4R SYNJ2BP-COX16 CALY IKZF4 SLC26A11 ANXA8 CCPG1 INHBB CIART SYNE2 PRKAB2 MAEL KAT8 CAPN15 NOS1 SLA2 FAM43A RAB11FIP3 FLVCR2 GCNT4 STYXL2 MOV10L1 HAPLN1 DENND5A GARIN4 ANKRD29 KRTAP5-5 SCGB3A2 SRSF12 PRR14 GRAMD2B COL21A1 FXYD5 PTAFR WWC2 LHFPL7 GGA3 OR7D2 SLC6A8 CD58 HYDIN CATSPERD GLRA3 NXPE2 COPZ2 OTUD6A WDR37 MEF2C CNTNAP1 MYH9 FANK1 PPARGC1B TEX11 LAMA5 SIK3 SH2D1B HLA-B RDH16 NWD1 OR5AU1 PLA2G4D BRICD5 RCN3 HAPLN4 PLEKHA7 FUT7 NFAM1 MGAT4B IER3 BPIFA2 WDR91 ABCB4 FRRS1L OLFM4 FOLH1 PLAC8 PNPLA1 MYO9B KRT12 L3MBTL1 HACL1 CD14 FCSK GDE1 C12orf76 SYBU ADGRV1 CABLES1 RUSC1 DYNLT2B TTPA TMEM253 ANKZF1 SCUBE3 SCN4B GNB3 GABRA4 EGLN1 GSK3B KRT71 TAF7L PTPN14 NIBAN3 SLC15A3 TRMT9B BIN2 YJU2B ETV7 TRIM68 CEP72 SCAMP5 MICA CATSPERQ ADAMTS18 FAM151A
Column: 41419_2024_6690_MOESM8_ESM.xlsx-UP-T3_FOLFIRI_unique

Genes (369): TAF9B H3-3A FANCB THOC5 POLD3 NDUFAF4 THAP12 ARMCX5 HAPLN3 CHRNA4 TMEM237 CD3E STAM AGR3 ACTR6 GPHRA MAP3K7 LIF TRIM24 CDH23 IMPDH2 LANCL2 RCC2 ZNF556 MAMDC2 TAF1B TRIM67 EIF1B PIK3R5 MR1 CENPP ZNF689 DCBLD1 TSEN34 BRCC3 RFX5 CEP120 GRIP1 ULBP2 SNRPB SLC25A22 MAP2K4 MATN1 FAIM CIP2A ATRIP TIMM17A OIT3 KDM6A DES EHF ASAH2B RCBTB1 TRIAP1 CCDC14 ADH4 EML1 PHC2 USP28 TFDP1 AZGP1 CAVIN1 PNLIPRP1 PAPPA TMEM64 POMP CR1L ALYREF TUBB4A NAA25 DDX18 CAMK1 BRAF APH1B SEC23IP SENP6 NXPE3 CLPTM1L FAM53A LBR TIMM50 EIF3J ARG2 UCHL3 SFT2D1 AZIN1 SRSF5 SIPA1L2 NUCLEOLIN RPLP1 PRPSAP2 PLPPR3 ARF6 RPS12 POLR2G YPEL1 IL12A HNRNPM LYSMD2 SNX6 RAPGEF6 NASP NUP153 FAM13B SPTBN5 QSER1 TCEANC2 IL20RA RAB3IL1 SHBG SKAP2 MAPK7 KLHL26 TRPC1 FKBP11 PLIN4 PRMT5 COQ7 ADM2 YWHAE TRIM4 PRMT9 TMEM169 COPS2 GATA5 HCFC2 NDUFA5 YIPF1 TERF1 TICRR ZFYVE16 LOC102723451 CUL4A ZMAT2 TPST1 HHEX HARS1 MTCL2 MMP17 FBXW8 STARD7 SLC19A2 SRP19 ITGA1 GASK1B DCUN1D5 ZFAND6 TCEA1 SEH1L GTSE1 CYB5R4 OGT SULT1C2 MECOM QTRT2 PLBD1 ULBP3 COPA CHMP1B MISO1 FIRRM TAF1D SYCE3 TFCP2 EIF2D DLGAP5 MYL3 ASPG PANX1 EPC1 MSANTD4 DLG3 TNRC6C STX6 AGPS CPN1 CYBB USP45 UBP1 UST FBXO9 ARFIP1 CEL BACH2 EXO1 MAGED2 MAL2 PCNA PLSCR1 XBP1 SAMD15 GATC MTSS1 CCT7 DMKN RAI14 BZW2 MACROD2 TMEM126A GEMIN2 FKBPL NUDT4B PAX5 EIF3M MRPS2 MMGT1 TOP1 EIF4A1 FXR1 SUMO1 MELK TMX1 CITED1 ZNF45 RMP64 ALG10B MYADM UBE3D NDUFAF7 TBCE URB1 CRISPLD2 UBLCP1 PRKCB SLC1A4 MRPL32 DUS4L-BCAP29 MCM2 DCAF16 TAF15 SESN3 ANAPC5 TRPM2 HRK KYNU HBA1 ERH MGST1 RPL36AL TIMM23B ZNF286A MCM10 BCL2L14 CCNG2 AP4S1 SYCE1L DHX40 TMC8 TULP1 HSP90AB1 ZNF512 PA2G4 DCAF13 MTERF1 PPIF FAM217A CDC6 MTF2 SLC37A3 TCEAL1 SLC25A14 SLC16A8 TRNAU1AP AKR1A1 NUP133 GNG10 RMND1 DOK7 PCGF6 CFAP298-TCP10L PTPN2 CLEC18C MRC2 PCGF3 HECTD2 SNRPE EMC2 COA6 PRDM1 ZNF391 METTL25 CCDC32 SLC71A1 YIPF5 RASSF10 NFIL3 SAE1 FAM149B1 GBX2 RARB GINS4 CCDC138 STK26 ASF1A CLSPN PPID CDC14A CDK2 AMMECR1 THSD7B LCP1 GFPT2 UNC45B TBCB GRK1 SLFN5 ARL5B NOX1 LIN7A GPATCH2 C19orf47 E2F3 FKBP14 KCNC4 MYL4 GNL3 FASTKD5 RBM12B LSM5 TRNT1 DTL KLHL9 PCDHGA10 UBE2D4 UTP3 PARP1 MRPS34 USP5 PPIH HEATR1 FAM111A TPP2 CPS1 FBXO5 CSTB DGKG CYRIB PHTF2 CEBPB MPPED2 ABHD14A PPM1K PABPC1 ABHD3 FSD1 STX7 PRDM11 MICU2 CELSR1 HMMR FUNDC1 IRS2 AAGAB COG6 SLC35F2 METTL6 SPDEF TP53RK METTL1 CDKN1A ATP6V1D CCP110 TNFAIP8 EIF3A DUX4 CCDC157 NPM3 LIMD1 HDGFL3
Column: 41419_2024_6690_MOESM8_ESM.xlsx-Down-T3_FOLFIRI_unique

Paper: PMC11063186 (part 2 of 2)
